Paper: PMC10626252
Gene lists read by software from the paper's tables and supplementary files (Rummagene). Names were converted to human gene symbols, whatever the organism studied; row order is not kept.

Column: TCA-14-3097-s002.xlsx-Table_S4-Unnamed_2
Caption: for DNA capture. All genes and coordinates of selected regions are provided in Table **S5**  TABLE S1. Patient characteristics. TABLE S2. Quality control information of 37 pretreatment plasma samples sequenced by 1021 panel. TABLE S3. Differences in clinical characteristics between the baseline ctDNA‐positive and negative patients. TABLE S4. Somatic mutation information of 37 baseline plasma samples sequenced by 1021 panel. TABLE S5. Targeted region by pan‐cancer panel sequencing  Click here for additional data file
Genes (211): ROS1, IGF1R, BRAF, BRIP1, TSC1, SETD2, SMARCA4, CIC, BRCA1, NR1I2, H3C10, EPHA3, RUNX1, BRD3, GRB7, RB1, AMER1, PIK3CA, NFE2L2, ATR, FGFR1, AKT3, SLIT1, TSNARE1, NF2, PTPRT, PTCH1, FLG, ERRFI1, KMT2C, ATM, PALB2, NCOR1, ACTB, PPP6C, TSHR, NTRK3, ACIN1, EGFR, EPHA5, ARID2, EPHB1, NOTCH1, ERBB4, NSD1, EPHB6, MAP2K2, FLT4, JAK1, SMAD2, ERBB2, TSC2, CUL3, FBXW7, TMEM132D, WRN, ARID1A, MYCN, AXIN1, KDM5A, NRXN1, CDKN2A, FLT1, RINT1, PSMB5, PCK1, FAS, RAD54L, BCOR, EXT2, NOTCH3, KMT2A, PIK3R1, CTNNB1, FANCM, FAT1, CDK8, GNAQ, STAT3, TOP2A, FGF3, ARAF, CDH23, FCRL4, EP300, PBRM1, NAV3, MTOR, SRC, CCDC6, HDAC4, POM121, EPPK1, ARID1B, TBX22, FCGR1A, PTPN11, SMO, TBX3, ROBO3, MSH3, GRIN2A, POT1, TP53, NOTCH4, TCF7L2, DAXX, KIT, SLC34A2, RICTOR, CBL, MLH1, FAT2, ERCC5, CDK13, CEBPA, PRDM1, KRAS, PAX5, AXIN2, EXT1, RBM10, TP73, XPO1, ERBB3, KDR, LRP1B, NTRK1, RAF1, ZFHX3, MLH3, CCNE1, FCGR3A, EPOR, HOXC13, NAP1L1, PDGFRA, AR, PRKN, WT1, CDK12, SLC22A2, EPHA2, IFITM3, AXL, PTEN, STK11, ZFP36L2, CASP8, TGFBR2, MYCL, CLDN18, HGF, IRF2, SCUBE2, JAK3, MYH14, SOX2, CTCF, FANCF, POLD1, MAML3, VIM, FANCA, CDC73, LZTS1, BLM, ERG, RECQL, TERT, GAB2, TFE3, GATA3, FCGR2A, ALK, HNF1A, BRD4, APC, CYP1A1, KEAP1, TAL1, EPHB2, MYC, HDAC1, FGFR2, ASXL1, GATA1, SLX4, EZH2, BCL11B, FZD1, DNMT3A, CCND3, INPP4B, ADAM29, MET, FANCL, CREBBP, CXCR4, NF1, NUP93, MPL, U2AF1, CYLD, ESR1, PTPRD, POLE, INPPL1, KNSTRN, CYP2A13, RNASEL

Column: TCA-14-3097-s002.xlsx-Table_S5-Table_S5_Targeted_region_by_pan-cancer_panel_sequencing
Genes (1009): GIPR, CNGB3, COL25A1, VSIG4, TRIM58, FLT1, MSH6, EPHB1, WDR62, CHD3, PRKCD, TPCN1, MCF2L2, USP34, ITPKB, F9, CSF1R, PMS2, COL4A6, STAT1, IL1RAPL1, MAP3K1, CD274, SPRED1, OTOA, BCAS2, MGAM, USP45, SF1, MBTPS2, GLYR1, OBI1, CACNA1A, GIGYF1, PLAC8, PSG5, AR, SETD2, WASL, EIF4ENIF1, DNAJC11, RAPGEF2, TUBGCP5, NLRC3, TRIO, FAM177B, NOTCH4, COL5A3, PCNT, HAAO, NELL1, RAB1B, ANO2, IGSF9, SPPL2A, ALG5, CRKL, IMPG1, KEAP1, GOLGA4, TMEM80, ARHGEF1, REG1B, INPP5J, FNDC4, TMED8, ITFG2, HSPA12B, BCL2, RALBP1, KIR2DL3, CNTN1, SETD1B, STAT6, UBE2Q1, HRAS, CRTAP, BCR, AKT1, BTNL3, TNN, FMNL3, ETNK2, CARMIL3, KIF5B, MAST1, DGKK, TCP11, ATP8B2, PEX6, CFAP44, C19orf38, XPO1, TIMM44, TAF6, IDH1, SIM2, ABL1, FASTK, ZFC3H1, PPP1R17, FIRRM, TYK2, XRCC1, PIP4K2C, HNF4A, IBSP, SLC38A5, BRWD3, SLC25A30, ZNF541, RET, FLNC, KIF1B, KIT, MAPRE3, ADGRG5, MYO3A, PHACTR3, SYNE2, MDM4, RASEF, ARFRP1, ADGRL3, ZNF705G, FUBP1, FLOT2, SEMA6A, VEZF1, PLCB4, TNNT1, PREX2, COL26A1, PRUNE1, HCN1, LARP1, NCOR2, FCGR2B, MBIP, MYH2, MSH3, SLC30A5, TRIML1, UNC13A, CPSF3, RYR2, KTN1, CLINT1, FLT3LG, TUBA3C, TRUB1, CRTAM, DCST1, PTGES3L-AARSD1, PDCD6, TBC1D5, MYLK2, CDK13, GABRD, SMARCA4, RFX3, U2AF1, WAS, OBP2B, PRSS1, CHD6, RAB3GAP2, SCN10A, ASTN1, PDGFRB, P4HB, HMCN1, TMC2, UCHL3, KIFAP3, CCND1, PTPN13, DUOX1, LRP4, BAX, KRAS, CCND3, ADAM23, KIF13A, NOP2, SERPINA7, CATSPER2, ELL3, CDH26, TMEM87A, SAFB2, EFCAB7, MSI1, APAF1, EFCAB5, NLGN3, RPS6KA1, PAGE1, PIK3CA, ANKRD30B, CDKN2B, AK5, COASY, TMEM131L, HDAC1, SPINT1, COL5A2, RAF1, EXOC4, MYCBP2, DDB1, PCNX2, CD300LF, SIM1, ATG9B, EFNA5, AP1B1, ATP10B, EPB41L4B, PTCH2, NRXN2, ERG, LETM1, MYH8, TESC, SPART, KLK1, GATA3, ZNF614, ZNF385A, PDILT, PSMC4, ADAMTSL1, CRYBG3, LRRC7, KCNAB2, ADGRD2, RHEB, KLHL14, SPOUT1, ADAMTS20, SLC6A5, EPHA3, PRKAG3, UBE4B, MYH4, COP1, TRIP11, ARPC4-TTLL3, FUNDC1, COL4A5, RERE, BRINP3, PTPRD, ELAVL3, TMEM94, SLCO5A1, SNTG1, ARHGAP45, DOT1L, MAPK3, OR6F1, SRC, RELN, CACNA1E, GINS4, CDK8, VEGFA, ADAMTS16, HPS4, DRGX, NXF1, INPP4B, LRP2, PTCD3, KDM6A, NUP205, TBX22, PCYT1A, AKT2, PPIL2, SLC4A4, EXOC7, ASH2L, FLCN, TYRP1, GUCY2C, COL9A1, CTNNB1, ADAMTS12, ACSM5, PIWIL1, AQP12A, SSH2, DRC11, NUP210, NF1, TTN, SCN3A, SGK1, DNAJC9, TBL1X, MAN2A1, GPAT2, MAGI1, POTEG, SAGE1, CCDC17, DNTTIP1, CHI3L1, CDKN1B, ZC3H7B, ACP3, TTF2, ITGA9, ESD, CD5L, OTOGL, EZH2, SLC35B2, CCT6B, BRD2, ZNF705B, KMT2C, TMEM247, NUDCD2, HECW1, COL16A1, TP53, TLE1, ZC3H13, CTNNA2, TRPC5, NLRP4, CSMD3, WDR72, PRRX1, RICTOR, LUC7L2, OVCH1, ZNF143, MEFV, GRIA3, ARHGAP35, CDK19, DNMT3A, PIP5K1C, PDE4DIP, CYRIB, WLS, CYP2A13, MTM1, PPDPF, CFAP251, ZNF512B, COL14A1, ARHGAP40, CBL, OR5L2, SMTN, ALK, EIF3I, NRAS, MED12, PTEN, FOXA1, COL5A1, PSG2, CISD3, BRAF, PARP4, COPG1, RB1, PPA1, DDR1, NRXN1, MICU3, COL6A6, KLHL1, ENPP2, TSR2, KASH5, NFE2L2, FBXW7, PKLR, RBM6, ADGRD1, FRMD4A, ZMYM4, CARS2, CDH1, GALNT13, SSBP3, MYD88, SLC25A1, PLXNA1, EPB41L2, SEH1L, OR2T4, OBP2A, PREB, FANCC, BRF1, FNIP2, TMPRSS2, PHYH, SPPL3, SH3PXD2A, MORN1, SCN7A, NACAD, CNTNAP3B, CACNA1D, SYK, METTL5, PIK3R2, CYP4A11, MID1, CTSF, CCT3, LTBP1, SIK3, NBPF10, MAEL, U2AF2, PSMC6, LCT, DMXL1, DZANK1, ABCA8, MPL, ARFGAP1, ST6GALNAC1, SUPT6H, C1S, CNKSR2, POLR3GL, GNA11, MYOM1, CPA1, TBX15, NCKAP1, SI, SUPT5H, ADAM33, TBX3, RAC2, FCGR2A, NOS2, BRD3, AGO2, PRKDC, TIMP3, BAP1, NTRK1, CELA2B, AKR1B10, CBFB, USP48, NBPF1, MRPL24, BTRC, CNOT3, PLOD3, FSD2, ADD2, NOS1, FLT4, CSN3, MTOR, CARS1, ASXL2, PTCH1, CTIF, LRSAM1, TUBGCP4, SMO, ANKRD28, NT5C3B, MTR, TP53BP1, MROH2B, PABPC4, INHBA, CSMD1, TRMT112, CASP8, MTA2, OCA2, GAB2, ZFR, THSD7A, ITLN2, ULK3, BMAL1, NOL4L, MRPL1, THEM5, FAT1, CDK18, CECR2, FBN2, KRTAP5-5, TLL1, CEMIP, MYH15, PDE1C, DHDDS, CNOT4, SPATA13, PGAP1, SAMD8, TBC1D3, METTL14, HYDIN, TNS3, NOTCH3, TPTE, RPUSD4, EYA4, ATR, NARF, PAEP, MYC, SPAG16, DDX24, ERCC1, TMEM120B, STK31, ITGA8, GUCY1A1, MCL1, BCAS1, EPHA2, LSMEM1, TOP1, TCF4, NCOR1, ATP6V0A2, STAT3, CDS1, SCN9A, ENTPD6, TNFAIP6, PIK3R1, PALB2, UGT8, ABCC8, EXTL3, SLC26A3, ATP2C1, FAM13C, TMX3, CRACDL, ATXN2, HECTD4, GLB1L3, PDGFRA, PCLO, AURKA, PCK2, MYBPC2, UBASH3A, CHEK1, NCF2, FAH, ANKRD27, CYRIA, CLCN7, EFCAB6, HGF, HLA-DRB1, SYCP2L, ZNF687, RUNDC3A, AKR1C1, TIMD4, CCNE1, SGCZ, THSD7B, ZDHHC11, FGFR3, BMPR1B, MITF, DLST, DPP10, SLC8A1, MS4A1, XPO4, WDR44, DHX9, ACTL6B, TPMT, ABCF2, SAG, PSMB5, COL1A1, LMBR1L, CCDC159, DDR2, WWP2, SLC2A2, HLA-DRB5, DOCK3, H3C2, SEC24B, ACER2, EDN1, CGN, NWD1, LILRB4, MDM2, MTTP, PDRG1, CDKN1A, SORCS3, CNTN5, KIR3DL3, KMT2B, TSPAN12, UMOD, SLC4A10, EIF2B5, MYH9, EXOC5, POLR3B, MAPK1, FDCSP, PRKX, RPS5, BSG, CDK4, REC8, ABL2, ERBB4, WSCD2, DNAH9, TARBP1, SLC35B4, FOXJ2, USP12, CBX4, UCK2, SF3B6, IL27RA, ZAP70, EXOC6, CD99, TJP3, LRRC72, CDK11A, PLCZ1, SGPL1, NOTCH1, SH2D3A, APC, TBP, MUS81, JAK2, ZNF711, FAM135B, FCGR3A, MAP2K4, MIER2, IFT172, GPS2, SMARCB1, VILL, STX3, PTPN11, PPFIBP2, APMAP, PTPRA, PSMB1, MDN1, SRRT, AKT3, HECW2, GMDS, CDH18, ITPR1, TGM2, XPO5, LMAN1L, CDK14, BCL2L11, FAM131B, DNAH10, MED23, PI4KB, SLC45A1, LRRC2, ADAMTS5, LCTL, AP1G2, PKD1L2, TGM5, SLC38A4, ACSS3, NIPBL, LRRFIP2, CNTNAP5, EEF1A1, CADM2, CHEK2, FRMPD2, SLC17A6, EPHA5, TMEM145, BTK, TFDP1, CASP8AP2, ANKRD36B, GNPTAB, IKBKE, HDAC6, FGFR2, ERBB3, RAB6A, FLT3, STAG2, EGFR, KDR, SYNJ2, F8, FRMPD4, CD1E, FGFR4, RNF43, LCN10, KIAA1191, SH3BGR, SULT1A4, DCLK2, RRP7A, ADGRA3, XBP1, GAB3, CYTH4, DPP4, SGIP1, CD9, CSPP1, ANKRD13D, IL11RA, CNTN4, RUNX1, EIF1AX, RCC1, MSH2, C9orf43, LUZP4, SLC5A1, MUC5B, LPCAT4, CDKN2A, USP39, MYL5, COPA, RBMX, KRT2, HACD3, SYNE1, TNR, HAUS6, COL19A1, PMS1, MLH1, LRBA, RNF215, SLC38A12, TMTC4, ADAMTS19, ATAD2B, CEACAM20, ABCA10, KCNQ2, ATM, RREB1, ARHGEF7, SIDT2, OSBPL10, NUTM1, DHCR24, ANK2, PRKAA1, OR4A15, CSNK1E, PPEF1, SLC43A1, GOLM2, FAM86B1, GNAQ, ALDH2, ALDH1A3, FAM3A, DYSF, CPSF6, SLC13A3, CTCF, PQBP1, VPS33B, C1orf35, POM121L12, ATXN7L2, CHD4, SF3B3, VPS13A, FAN1, KIAA0319, POLE, ZNF414, AGMAT, CAMKK1, ACOT11, AHCTF1, FAM114A2, PRKN, PHF20L1, GALNT14, TSLIG1, DMD, FRG2B, L3MBTL1, LGALS13, GRIK2, ESR1, DNAH5, PTPRM, PPP4R4, MCOLN2, CDK12, TSC1, ROCK1, RPL36A, HSPD1, RPTOR, HDAC4, TIGAR, NEK5, DIAPH1, MAPKAPK3, MLPH, ALX4, MLH3, MORC1, RPS6KB1, CCND2, TPH2, NOTCH2, DMXL2, CASQ2, EIF3E, HAUS5, AURKB, SLC17A8, CYP3A4, POLR2J, TERT, TRIM33, AP3B1, TGDS, FGFR1, TAF1B, VHL, HPS3, FSHR, STK11, GPATCH2, MAP2K2, MYB, TBC1D21, THOC1, ZSWIM8, MRPS18B, LRP1B, TSGA10, RUBCN, IRS2, DOCK11, APLP2, PLEC, BRCA2, TSKS, ECHDC1, MICALL1, SDK2, PSTPIP1, DDX3X, IGF1R, LRRD1, NTM, PRKACA, APPL2, ROS1, VAV1, ABCB7, HID1, NTRK3, RHOA, BBS9, KIFC1, MAP2, DKC1, EPS8L3, STK11IP, OR4C6, RYR3, COL6A5, JAK1, BRCA1, ELP1, ACE, ERBB2, WDTC1, CATIP, PTBP3, FOLH1, SF3B1, AMOT, ITIH1, PDK1, HAP1, ITM2A, BRD4, CAPRIN1, LIPN, KDM4A, PYHIN1, PACS2, RARA, NMI, ZNF804B, UNC13D, MAP2K1, LARGE2, RARB, KRT9, TNFSF4, NAT10, GKN2, SPTA1, THBS2, TEX35, GAD2, TRIM51, MDGA2, PIK3CB, ACSL1, SEC14L4, ETV6, FRG1, ST18, EIF4H, BRSK2, AGTPBP1, PDIA5, TSC2, NF2, TCF20, CDH24, ZNF563, TBC1D1, KCNH6, C1QA, LILRB3, RPL22, PLK2, IL7R, MYL6, UNC5D, POLRMT, SHISA4, CLEC16A, GNAS, ATP12A, MET, EMSY, IL13RA2, FATE1, POLDIP2, QRICH2, KIF26B, DEPDC4, VIT, PKHD1, PCSK5, TEK, GFRAL, BLOC1S1, ANKRD30A, PSIP1, NAV3, PTGS2, HOMER2, PDE2A, MAP4K1, STAT4, TMEM132D, ATP10D, FOXL2, JAK3, IDH2, ARAF, AXL, SELP, FMN2, CDK6, ZNF350
